Paper: PMC9558689
Gene lists read by software from the paper's tables and supplementary files (Rummagene). Names were converted to human gene symbols, whatever the organism studied; row order is not kept.

Column: CAC2-42-937.nxml--Unnamed_0
Caption: of tumor‐related pathway research, genetic alterations in Chinese patients with NSCLC were found (Table **1**)  Frequency of oncogenic alterations in NSCLC patients in China and the United StatesDriver geneEGFRALKKRASROS1BRAFRETHER2
Genes (7): ALK, BRAF, EGFR, ERBB2, KRAS, RET, ROS1
